Paper: PMC11753103
Gene lists read by software from the paper's tables and supplementary files (Rummagene). Names were converted to human gene symbols, whatever the organism studied; row order is not kept.

Column: 10020_2025_Article_1083.nxml-Table_5-Gene
Genes (5): CD86, GAPDH, IL10, MRC1, IL6
